Paper: PMC7883055
Source: Rummagene, which extracts columns of genes from supplementary tables. Genes are given as human symbols even where the study used another organism, and not in the table's order.

Column: EMBJ-40-e105375-s003.xlsx-Screening_result-Unnamed_1
Caption: TableEV1  Click here for additional data file
Genes (1115): AATF ABRA ADGRG3 AEBP1 AEBP2 AFF4 AGER AGT AHR AIRE AKT1 ALK ALX1 ALX4 ANKRD30A ANXA3 AR ARHGEF2 ARHGEF5 ARID3A ARID3B ARID4A ARID5B ARNT ARNT2 ARRB1 ARRB2 ASCL1 ASCL2 ASCL3 ATF1 ATF2 ATF3 ATF4 ATF5 ATF6B ATF7 ATOH1 ATOH8 BACH1 BACH2 BARHL1 BARHL2 BARX1 BARX2 BATF BATF2 BCL10 BCL11A BCL11B BCL6 BCL6B BEX1 BHLHA15 BHLHE40 BLZF1 BMAL1 BMAL2 BMP7 BMPR1A BRMS1 BTBD8 BTG2 BTK BTRC CAMTA1 CAMTA2 CAPN3 CARD14 CBFA2T2 CBFA2T3 CBFB CBL CC2D1B CDX1 CDX2 CDX4 CEBPA CEBPB CEBPD CEBPE CEBPG CFLAR CGGBP1 CHCHD3 CHP1 CHUK CIB1 CIRSR CITED1 CLOCK CLU CMKLR1 CNBP CNOT7 CNOT8 COMMD1 COMMD6 CREB1 CREB3 CREB3L1 CREB3L2 CREB3L3 CREB3L4 CREB5 CREBBP CREBL2 CREBRF CREM CRHR2 CRTC1 CRTC2 CRTC3 CRX CSRNP1 CSRNP2 CSRNP3 CTBP1 CTCF CTCFL CTH CTNNB1 CUX1 CUX2 CYP1B1 CYTL1 DAB2IP DACH1 DAP DDIT3 DDN DDRGK1 DEAF1 DLX2 DLX3 DLX4 DLX5 DLX6 DMBX1 DMRT1 DMRT2 DMRT3 DMRTA1 DMRTB1 DMRTC1B DMRTC2 DNAJA3 DRAP1 DVL2 E2F2 E2F3 E2F4 E2F6 E2F7 E2F8 E4F1 EAF2 EBF1 EBF2 EBF4 EDA EDA2R EDF1 EGLN1 EGR1 EGR2 EGR3 EGR4 EHF EIF2AK2 ELF1 ELF2 ELF3 ELF4 ELF5 ELK1 ELK3 ELK4 EN1 ENO1 EOMES EP300 EPAS1 EPHA5 ERBIN ERC1 ERF ERG ESR1 ESRRA ESRRB ESRRG ESX1 ETS1 ETS2 ETV1 ETV2 ETV3 ETV4 ETV5 ETV6 ETV7 EVX1 EZH2 FBXW7 FER FERD3L FEV FIGLA FLI1 FOS FOSB FOSL1 FOSL2 FOXA1 FOXA2 FOXA3 FOXB1 FOXD3 FOXD4 FOXD4L1 FOXD4L3 FOXD4L4 FOXD4L6 FOXE1 FOXH1 FOXI1 FOXJ1 FOXL1 FOXN2 FOXN3 FOXN4 FOXO3 FOXO4 FOXP1 FOXP2 FOXP3 FOXP4 FOXR1 FOXR2 FOXS1 FUBP1 FZD2 FZD4 FZD6 GABPA GABPB1 GAS7 GATA1 GATA3 GATA4 GATAD1 GATAD2A GATAD2B GCM1 GFI1 GLI2 GLI3 GLI4 GLIS1 GLIS2 GLIS3 GLMP GMEB1 GPBP1 GPBP1L1 GPER1 GREM1 GRHL1 GRHL2 GRHL3 GSX1 GTF2A2 GTF2H2 GTF2H3 GTF2H4 GTF2IRD1 GZF1 HAND1 HAND2 HAVCR2 HCFC1 HCK HDAC1 HDAC2 HDAC3 HDAC4 HDAC5 HES6 HEY1 HEY2 HEYL HHEX HIF1A HIF3A HINFP HIPK2 HIRA HIVEP3 HLF HMG20A HMGA1 HMGA2 HMGB1 HMGB2 HMGN3 HMOX1 HNF1A HNF1B HNF4A HNF4G HNRNPAB HNRNPK HOMEZ HOXA10 HOXA2 HOXA3 HOXA4 HOXA5 HOXA6 HOXA7 HOXB2 HOXB3 HOXB4 HOXB5 HOXB6 HOXB7 HOXB8 HOXC13 HOXC4 HOXC5 HOXC6 HOXC8 HOXD10 HOXD13 HOXD3 HOXD4 HOXD8 HOXD9 HR HSF2 HSF4 HSFY1 HSPA1A ICAM1 ID1 ID2 ID3 IFI16 IGF1R IKBKB IKZF1 IKZF2 IKZF4 IRF1 IRF2 IRF4 IRF5 IRF6 IRF7 IRF8 IRF9 ISL1 ISX ITCH ITGB2 JAK2 JDP2 JUN JUNB JUP KAT7 KCNIP3 KDM1A KDM3A KDM5A KDM5B KEAP1 KIT KLF1 KLF10 KLF11 KLF12 KLF13 KLF15 KLF2 KLF3 KLF4 KLF6 KLF7 KLF9 KRAS L3MBTL1 L3MBTL4 LBX1 LCOR LEF1 LGALS9 LHX1 LHX6 LMO2 LMO4 LMX1B LRP5 LRP6 LTF LYL1 LZTR1 LZTS1 MAFB MAFF MAFG MAFK MAX MBTPS2 MECOM MECP2 MED1 MEF2A MEF2B MEF2C MEF2D MEIS1 MEIS2 MEIS3 MEN1 MEOX1 MEOX2 MESP1 MID2 MITF MIXL1 MKX MLLT10 MLX MLXIP MLXIPL MRTFA MRTFB MSC MSGN1 MSRB2 MSX1 MSX2 MTA1 MTA2 MTA3 MTDH MTF1 MTPN MXD1 MYB MYBL1 MYBL2 MYC MYCL MYD88 MYF5 MYF6 MYNN MYOCD MYOD1 MYOG MYPOP MYRF MYT1L MZF1 NACC2 NANOG NCOA3 NCOR1 NDN NDP NEUROD1 NEUROD2 NEUROD6 NEUROG1 NEUROG2 NFAM1 NFATC1 NFATC3 NFE2 NFE2L1 NFE2L2 NFIA NFIC NFIL3 NFIX NFKB1 NFKB2 NFKBIA NFKBIB NFKBID NFKBIL1 NFX1 NFYB NFYC NHLH1 NHLH2 NKX2-1 NKX2-2 NKX2-5 NKX2-6 NKX2-8 NKX3-1 NKX3-2 NKX6-1 NKX6-2 NLRC4 NLRP12 NLRP3 NOBOX NOD1 NOD2 NODAL NPAS1 NPAS2 NPAS3 NPM1 NR0B1 NR0B2 NR1D1 NR1D2 NR1H3 NR1H4 NR1I2 NR1I3 NR2C1 NR2C2 NR2E1 NR2F2 NR3C1 NR3C2 NR4A1 NR4A2 NR4A3 NR5A1 NR5A2 NR6A1 NRF1 NRL NTRK1 NUCKS1 ONECUT1 OPRD1 OSR2 OTX1 OTX2 OVOL1 OVOL2 PA2G4 PARK7 PATZ1 PAX3 PAX4 PAX5 PAX6 PAX7 PAX8 PAX9 PAXBP1 PBX1 PBX2 PBX3 PBX4 PCGF2 PCGF6 PDX1 PEG3 PELI1 PEX14 PGBD1 PHB1 PHB2 PHF1 PHF5A PHOX2A PHTF1 PIAS2 PIAS4 PITX1 PITX2 PITX3 PKNOX1 PLA2G1B PLAG1 PLAGL1 PLAGL2 PLSCR1 POU1F1 POU2F1 POU2F2 POU2F3 POU3F1 POU3F4 POU4F1 POU4F2 POU4F3 POU5F1 POU5F1B POU5F2 POU6F2 PPARA PPARD PPARG PPARGC1A PRDM1 PRDM5 PRDX3 PRKCB PRKCH PRKCI PRKCQ PRKCZ PRKD1 PRKD2 PRKN PRMT2 PRNP PROX1 PSMA6 PSMD10 PTCH1 PTF1A PTGER3 PTGIS PTH PTHLH PTTG1 PURA PURB PYCARD PYDC1 RAB7B RAD21 RAI1 RARA RARB RARG RB1 RBCK1 RBPJ RBPJL RCAN1 RCOR1 REL RELA RELB REST REXO4 RFX1 RFX2 RFX3 RFX4 RFX5 RFX6 RFXANK RFXAP RGCC RHEBL1 RHOXF1 RIGI RLIM RNF2 RNF25 RNF31 RNF4 RNF41 RORA RORB RORC RPS27A RPS3 RPS6KA4 RUNX1 RUNX2 RUNX3 RWDD3 RXRA RXRB RXRG S100A12 S100A8 S100A9 SALL1 SALL2 SALL4 SATB1 SCAND1 SCMH1 SCML1 SCRT1 SCX SETD6 SFRP4 SHH SHOX SIGIRR SIK1 SIM1 SIM2 SIN3A SIVA1 SIX1 SIX2 SIX3 SIX4 SIX6 SKIL SLC26A3 SLC30A9 SMAD1 SMAD2 SMAD3 SMAD4 SMAD5 SMAD6 SMAD7 SMAD9 SMARCB1 SMO SNAI1 SNAI2 SNAI3 SNAPC2 SNAPC4 SNAPC5 SOHLH1 SOHLH2 SOX10 SOX11 SOX12 SOX13 SOX14 SOX15 SOX17 SOX2 SOX21 SOX30 SOX4 SOX5 SOX6 SOX7 SOX8 SOX9 SP1 SP100 SP3 SP4 SPDEF SPEN SPHK1 SPI1 SPIC SPOP SPZ1 SREBF1 SREBF2 SRY ST18 STAG1 STAG2 STAT1 STAT2 STAT3 STAT4 STAT5B STAT6 SUB1 SUFU SUPT4H1 TADA2A TADA2B TADA3 TAF10 TAF12 TAF13 TAF1B TAF2 TAF3 TAF4B TAF5 TAF5L TAF6 TAF6L TAF7 TAL1 TAL2 TARDBP TAX1BP1 TBP TBPL2 TBR1 TBX10 TBX15 TBX18 TBX19 TBX20 TBX22 TBX3 TBX5 TBX6 TCEAL1 TCF12 TCF15 TCF19 TCF20 TCF21 TCF25 TCF3 TCF4 TCF7 TCF7L1 TCF7L2 TEAD1 TEAD2 TEAD3 TEAD4 TEF TERF2IP TFAM TFAP2A TFAP2B TFAP2C TFAP2D TFAP2E TFAP4 TFCP2 TFCP2L1 TFDP1 TFDP2 TFE3 TFEB TFEC TGFB1 TGIF1 TGIF2 THRA THRB TICAM1 TIRAP TLX1 TNFAIP3 TNFRSF11A TNFRSF4 TNFSF11 TNFSF18 TNFSF4 TP53 TP53BP1 TP63 TP73 TRAF1 TRAF2 TRAF3 TRAF5 TRAF6 TRERF1 TRIB1 TRIM13 TRIM14 TRIM15 TRIM21 TRIM22 TRIM25 TRIM26 TRIM27 TRIM29 TRIM31 TRIM32 TRIM37 TRIM38 TRIM40 TRIM5 TRIM52 TRIM62 TRIM8 TRPS1 TSC22D2 TSC22D3 TSC22D4 TULP4 TUT4 TWIST2 UBB UBN1 UFL1 UHRF1 USF2 VAV1 VAX2 VDR VSX1 WFS1 WT1 WWP2 XBP1 XCL1 YBX1 YBX3 YEATS4 YY1 ZBTB11 ZBTB14 ZBTB16 ZBTB17 ZBTB18 ZBTB20 ZBTB25 ZBTB35 ZBTB38 ZBTB4 ZBTB7A ZBTB7B ZC3H12A ZC3H8 ZEB1 ZFAT ZFHX3 ZFP14 ZFP28 ZFP3 ZFP30 ZFP36L1 ZFP36L2 ZFP37 ZFP42 ZFP69B ZFP82 ZFPM1 ZFPM2 ZGLP1 ZGPAT ZHX1 ZHX2 ZHX3 ZIC1 ZIC3 ZIK1 ZIM2 ZIM3 ZKSCAN1 ZKSCAN2 ZKSCAN3 ZKSCAN4 ZKSCAN5 ZKSCAN7 ZKSCAN8 ZMYM5 ZNF112 ZNF12 ZNF121 ZNF132 ZNF133 ZNF134 ZNF135 ZNF138 ZNF140 ZNF146 ZNF148 ZNF154 ZNF155 ZNF157 ZNF165 ZNF174 ZNF175 ZNF18 ZNF182 ZNF189 ZNF19 ZNF197 ZNF2 ZNF202 ZNF205 ZNF211 ZNF213 ZNF215 ZNF217 ZNF224 ZNF227 ZNF23 ZNF232 ZNF239 ZNF24 ZNF250 ZNF254 ZNF256 ZNF26 ZNF260 ZNF263 ZNF267 ZNF268 ZNF274 ZNF280A ZNF280B ZNF280C ZNF280D ZNF281 ZNF286A ZNF292 ZNF3 ZNF30 ZNF300 ZNF302 ZNF304 ZNF311 ZNF317 ZNF320 ZNF322 ZNF334 ZNF33A ZNF345 ZNF35 ZNF350 ZNF354A ZNF354B ZNF354C ZNF367 ZNF37A ZNF382 ZNF383 ZNF396 ZNF397 ZNF41 ZNF415 ZNF418 ZNF420 ZNF43 ZNF431 ZNF432 ZNF436 ZNF438 ZNF444 ZNF445 ZNF446 ZNF45 ZNF451 ZNF454 ZNF461 ZNF480 ZNF483 ZNF484 ZNF490 ZNF493 ZNF496 ZNF500 ZNF501 ZNF514 ZNF516 ZNF528 ZNF540 ZNF546 ZNF548 ZNF549 ZNF552 ZNF571 ZNF573 ZNF577 ZNF583 ZNF584 ZNF585B ZNF586 ZNF606 ZNF607 ZNF621 ZNF623 ZNF629 ZNF639 ZNF641 ZNF649 ZNF655 ZNF660 ZNF668 ZNF677 ZNF691 ZNF699 ZNF7 ZNF71 ZNF726 ZNF75D ZNF761 ZNF773 ZNF780A ZNF792 ZNF8 ZNF808 ZNF81 ZNF816 ZNF821 ZNF829 ZNF83 ZNF837 ZNF85 ZNF880 ZNF90 ZNF92 ZRANB2 ZSCAN1 ZSCAN12 ZSCAN16 ZSCAN18 ZSCAN2 ZSCAN20 ZSCAN21 ZSCAN22 ZSCAN26 ZSCAN29 ZSCAN30 ZSCAN32 ZSCAN4 ZSCAN5A ZSCAN5B ZSCAN9 ZXDA ZXDC
